Paper: PMC3041991
Gene lists read by software from the paper's tables and supplementary files (Rummagene). Names were converted to human gene symbols, whatever the organism studied; row order is not kept.

Column: 1755-8794-4-16.nxml--Genes
Caption: as translocations as well as genomic deletions and amplifications involves double strand DNA breaks [**2**]  Genes involved in chromosomal rearrangements in MCF-7 cells, as identified by Hampton et alARFGEF2ASTN2ATXN7BCAS4BCAS3DEPDC1BELOVL7NPEPPSPRICKLE2PRKCBP1PTPRGRAD51CRSBN1SULF2TBC1D16USP32
Genes (16): ARFGEF2 ASTN2 ATXN7 BCAS3 BCAS4 DEPDC1B ELOVL7 NPEPPS PRICKLE2 PTPRG RAD51C RSBN1 SULF2 TBC1D16 USP32 ZMYND8
